Paper: PMC13572061
Source: Rummagene, which extracts columns of genes from supplementary tables. Genes are given as human symbols even where the study used another organism, and not in the table's order.

Column: mmc1.pdf-7-Unnamed_0; mmc2.pdf-19-Unnamed_0
Genes (10): ARID1A ATM BCOR BRAF BRCA2 KMT2A LRP1B MSH6 PBRM1 RNF43

Column: mmc1.pdf-7-Unnamed_1; mmc2.pdf-19-Unnamed_1
Genes (10): ARID1A B2M BCOR CDK12 ERCC5 FAT1 MSH6 PTCH1 RNF43 TGFBR2
